Paper: PMC12719390
Source: Rummagene, which extracts columns of genes from supplementary tables. Genes are given as human symbols even where the study used another organism, and not in the table's order.

Column: 41392_2025_2507_MOESM1_ESM.docx-6-Target_gene
Genes (8): ALDH1A1 CD44 EPHB2 EPHB3 GAPDH LGR5 PROM1 YTHDF1
